Gene lists read by software from the paper's tables and supplementary files (Rummagene). Names were converted to human gene symbols, whatever the organism studied; row order is not kept.

Genes (9): HDAC1, BMI1, RPL13A, EED, SUZ12, CDKN2A, MYC, EZH2, HDAC2
Column: 18_2009_242_MOESM7_ESM.doc-0-Gene
Caption: Supplementary material (DOC 79 kb)

Paper: PMC2835723
